Paper: PMC12296822
Gene lists read by software from the paper's tables and supplementary files (Rummagene). Names were converted to human gene symbols, whatever the organism studied; row order is not kept.

Column: 10238_2025_Article_1815.nxml-Table_2-Symbol; 10238_2025_Article_1815.nxml-Table_2-EnsemblGeneID
Genes (10): ITGA3, FN1, CXCL8, MMP1, COL11A1, ITGA2, LAMB3, LAMC2, COL17A1, COL7A1

Column: 10238_2025_1815_MOESM5_ESM.xlsx-DEG_MAST_Macrophage-gene
Genes (237): ZNF124, ARHGAP10, CCDC170, VAV3, BRCC3, DEFB1, REG3G, REG1B, CCSAP, C2CD5, CEL, PPIP5K2, JDP2, PRSS3, CELA2A, DNMT1, FAHD1, NIBAN1, CELA2B, SBF2, SMARCE1, DLEU7, ME1, OAS3, FTO, OAS2, RGPD5, ACAP1, IL6, TLR6, CLEC12A, CCL7, GCG, ITPR2, CGAS, CCDC91, CD209, TMIGD3, PNLIP, IFI44L, FCGR1A, PNLIPRP1, TCF7L2, FBP1, ATP7A, LILRB1, COQ7, SYCN, CARD9, PDCD1LG2, HK3, PRDM2, TMEM236, MYOF, HERC5, ECM1, DYNC2I1, RHOT1, USPL1, RIGI, CISH, ATL2, IRAK3, CSAD, RAB42, GAS2L3, IRF2, ARHGAP6, IFIT1, NLRP3, CTCF, PSTPIP2, TNNT1, UVRAG, TPSB2, MGME1, EGLN3, FAM13A, ANKRD22, CELA3A, ZCCHC7, LCN2, CREB1, SMIM30, DDX60L, TANC2, TLR7, NBN, TXNIP, NAA15, JAK2, NFKBIZ, SAMD9L, SDHAF3, RASSF4, CTRB2, TMEM192, INS, SPG11, CHI3L1, ZMYND8, MRPL3, PRSS2, RPGR, P2RY13, CPB1, APPL1, ERCC6L2, SRGAP2C, CCL13, DDX39B, IL2RA, GBP5, CD80, GIMAP4, GPR180, MMP7, FAM89A, ADORA3, CTRB1, AK4, PIK3R1, IFIT2, TRAPPC11, SLC8A1, COLEC12, PROCR, WDR7, ICE2, SMAP1, MAP3K5, ALPK1, LRIF1, SPINK1, CCN2, DIAPH2, KRT7, CYSLTR1, CLU, KCNE1, FHAD1, EIF2AK2, CEBPZOS, XAF1, SMYD4, BAG3, KRT18, DHRS4, ACO1, GNAQ, CXCL6, ASCC3, SP110, TTF2, CHST7, RNF14, TM4SF1, FLVCR2, PDK1, REG1A, SLFN11, PPY, UTRN, SNX10, NCF2, FYB1, MARCO, ITGA4, MAML2, TFPI2, MMP12, REG3A, CPA2, CCDC112, CTRC, ADAP2, HBB, RGS19, OLFM4, QSER1, GPATCH11, FAM133B, RETN, FKBP5, NHLRC2, CCN1, FXYD2, SUCNR1, FSTL3, DEMA1, CNTLN, KLF9, DDX60, SST, KRT17, CPA1, SKAP2, ANGPTL4, PRSS1, GP2, WNT5A, ITGB7, CPED1, CASP8AP2, SRGAP2B, BHLHE41, VCAN, PLA2G1B, SPRED1, PGC, ARRDC4, CDK11A, SIGLEC12, IFIT3, PSMB9, GBP1, H1-3, JCHAIN, ENO2, APOL4, UTS2, CELA3B, CLPS, PCOLCE2, PCSK1N, CEP350, H1-4, MNDA, CLEC5A, NKAP, FLT1, XRCC4, STAC, IFI44, LIF, TTR, NAIP
